Paper: PMC4928895 (part 1 of 3)
Source: Rummagene, which extracts columns of genes from supplementary tables. Genes are given as human symbols even where the study used another organism, and not in the table's order.

Column: ff6adb836d44e655343de1c73869e007_Tabe_S6_ER-PR_ChIP_PRandPR-_ERPR-Complexes_AllAnnotated.xlsx-ER_E2-only-ENSEMBL
Caption: http://advances.sciencemag.org/cgi/content/full/2/6/e1501924/DC1
Genes (2261): ABHD12B SLC17A9 SELENON NLGN4X TECPR1 KAT6B SMARCA4 RUNX2 UNC13B RPL22L1 TMEM18 SLC31A2 RUSC2 LIPA ATXN7L1 AGAP4 ACCSL TPD52 ALOXE3 CILP2 LSM14A FBLN5 CD9 FBXW8 FAM174B ARHGAP8 RGS3 KCNK17 SLC34A2 ZNF345 MINAR1 IGF1 ABCC11 SGTA OLFML3 PRR35 WNT11 VANGL1 PCK1 FBXO25 NCOR2 MVB12B LDLRAD4 MRPS10 TPBG SPINK4 CIPC CCNF AKAP1 HMG20A ABCC1 ICMT HSPG2 CD276 ZNF595 HK2 SDK2 NYAP2 ARID5A ZSWIM4 CHSY1 ENG UBC SPTLC2 ARHGEF19 PRPF18 TMEM209 BCL2L1 SIPA1L1 CEBPG TLDC2 RNASET2 HAAO FGD1 MAGI3 CCR6 HDHD3 UNC93B1 CHIT1 GRAMD1C SPAST S100G PEF1 PPARGC1B IL12A FAM107B SMU1 PHF21B SPTBN5 CD44 MMP25 LRATD1 CYP1B1 RTKN ZBTB5 ZHX2 HUNK RTP1 ITPR1 TGFA WIPI1 ERGIC1 NOS2 FZD2 TP53TG3D UPF1 RHOH MAP2K2 PSMG4 TXNDC2 EDN2 STARD13 CD99L2 BRIP1 TPRA1 TBC1D16 MATCAP2 CXXC5 RALGAPA2 ARHGAP10 SLC10A3 USP10 PNKD TIMM13 LYPD6B SLC52A3 DERL3 PCMTD2 PREP KCNN3 HBA2 LAPTM4A PPP1R15B PTPRJ PRSS56 CTIF AURKAIP1 MCCC2 PLAC1 TMEM222 LY86 TMEM63B DNASE1L1 KBTBD11 HEXB ID4 FRMD3 SP2 BMPR1A CFLAR PLCE1 UBE2R2 PNRC2 THAP3 BLK DLG5 ATG4D FEM1A EPB41L4A SEC61A2 SIRT6 SDC2 SHC3 TSPAN15 STK32C BAIAP3 SSR1 NEK6 COL18A1 ACTR2 LRIG1 CYP2A7 SLC16A12 MCM3 PHACTR1 ARL15 NTAQ1 CABP7 DYM NICN1 TBCA PHF20 TINCR SEC14L1 RHOB NADK TMEM240 SSX2IP PRSS33 SRSF10 CRAMP1 CDKL4 CARMIL3 SNAPC2 ACTA2 HUWE1 CMTM6 TAS1R3 HOGA1 GCM1 AP2S1 CACNG4 MYT1L KLHL24 PLEK2 SCNN1A ATP11A CCDC74B OTOS POFUT3 NOTUM KCTD6 KRT72 LDHD RAB36 ECE1 SYNDIG1 ATP6AP2 ABCC6 ASB7 AFAP1 ODC1 TUG1 RTL10 BOC SH3RF2 TCF7 FOXP1 TDRD9 NDRG4 TRMT10B NOSIP CCN2 REV1 CHD5 PCNX2 CEP63 TGFBR3 DHRS3 WASF2 N4BP3 C10orf90 SPOCK2 IER3 ISL1 FOS GTF3A GRID1 LDLRAP1 COL16A1 SLC66A1 EXTL1 IRF8 NMNAT2 UTP3 PLPP3 C3 SSBP4 KRT33A SNX16 NLGN1 CBS ZNF587B NHERF1 DIP2C ERRFI1 ATXN1L TUBA3D PRG4 TENM4 CDH8 GCLM OR1M1 DOCK1 PFDN4 CTPS1 C12orf76 PACS2 MRPL23 RUNX3 FLAD1 RTN4RL1 CDH23 IER5L STK11 FRG1 HSH2D DAP BLVRA PDE9A PITPNC1 DYNC2LI1 GRM4 LRRC74A SNX30 MMP19 CASZ1 TPM1 CHCHD5 ATP6V0D1 TMEM154 DONSON KDM4C GRB10 KCNC1 TRIM43 IGHMBP2 TUBA3C SMTN GP9 CREBBP FGFR2 ACKR3 RMND5B PATJ SLBP STC1 INCENP MYRIP AQP5 DNAL4 SH3BP4 PLXDC1 LIN52 SYT16 GOLM1 AGR2 PAK4 SPDEF TNIK DYNLRB2 SPRY1 SLC36A1 LIMCH1 BTBD9 SPIN1 MIDEAS MTERF1 HABP2 RNF144B ICOS UMPS KRT13 NAV2 HOMER2 CRABP2 KLF15 SUSD3 MRPS23 TTC39C ETF1 MFSD2A DMRTB1 SYT6 CD82 TM2D3 EDN1 CCL28 TMED10 SMPD3 GREB1 SSPN UNC5CL HDAC11 CD6 LRP6 ANKRD55 AFF3 WFIKKN2 MICALL1 EGFLAM TACR2 ETNK2 BET1 SPRY3 DTNB CRYGN LOXL4 RFT1 CENPU JAKMIP3 LIF ZMAT4 NAIP TMPRSS13 CDH5 SHISA2 HTRA1 TMEM186 PIF1 SLC1A5 CPA4 NRG2 CSAD PRKCH NDRG1 IRF2BPL OXT SHB OR2Z1 S100A7 ARHGAP29 CEBPE S100A6 PLIN5 SNX10 C1GALT1 DPEP3 IP6K3 ETS1 PRSS3 MICAL2 KRT78 MAP3K9 LPP DLX4 PGCKA1 PLCD3 TOM1 GRIA3 ADRA1B C2CD2 MAFB CACUL1 BUD13 H4C11 RAB11FIP1 SLC35D4 RIOK3 SNAI2 SYNE3 SLC37A1 CDA MPHOSPH6 HDAC4 CCDC85C HHLA2 MRFAP1 DIP2B H2AZ2 KLF17 SUSD1 SLC6A11 SH2D3C FOXN3 CDH9 ACOT2 SMIM24 FHAD1 GTF2IRD1 SDC3 CABLES1 TRH POMGNT2 ZMIZ1 ANXA10 SLC2A1 SACK1E PLXNA2 DENND1A FOXL1 DNPEP RIN2 BMPER CNPY1 TEX101 BASP1 TPCN1 ADCY7 CHRNA9 SMIM26 C3orf52 VPS13D HSD17B7 BLTP2 SLC29A3 DCDC1 PGLYRP2 WAPL IGFBP1 RAD23B UTS2R INPP4B PDE4D CTRB1 NEFH STN1 ECRG4 SH3GL2 RRBP1 ZFAND4 COTL1 SRXN1 AMT LDLRAD3 RPL35A ADCK1 GPRC5C DLG1 CRTC1 ARL14EP VWC2 HERC1 TIMP2 TRMU PLIN4 TP63 MCF2L ASNS GADD45B CCL20 PRDM6 PRLR A2ML1 GAD2 SGK3 VGLL4 DAB2 STXBP6 ZNF155 SPRED2 ATOH7 SLC25A15 ACVR1C L3MBTL3 PAQR8 ITPK1 PDZK1 HEG1 PAN2 CACNA1C SASH3 RAB11A FFAR4 NOXRED1 ATXN7L3 GRIK4 CCDC185 FKBP9 MARCHF10 ZNF267 FCHO1 NUAK2 SFXN4 VAPA ASAP1 ADPRHL1 WNT2B AKAP6 MAPKAPK2 MTM1 PKP3 PER2 LMX1A ATP6V1C1 DENND11 BACH1 XKR7 PFKP N4BP2L2 MAB21L4 TLN2 FGR PPM1J NCALD DNAAF5 PALMD ANO2 PLXNB2 PTP4A1 TTC21A ERICH3 TRIB1 ZNF282 SATB1 KLHL29 MINDY1 SUCLA2 GHRH OVOL2 PRKCE OPHN1 SLC7A6 PDHX CARTPT THOC3 ZBTB4 ZNRF1 APBB2 PBX4 EFCAB14 SYCE2 TMEM215 CABIN1 SEC14L5 ARMCX6 SLC19A3 EDEM3 CD320 PLXDC2 ADARB2 QSOX2 DYSF INAVA MYEOV COL9A2 SYNJ2 IL19 SELENOH ARHGEF16 RMI2 SHANK2 ABHD2 OR8B12 TMEM266 SGCA MEPCE CIMIP1 ABTB2 GALNT2 DOCK9 B3GALT9 XYLT1 SGMS1 PADI1 PPP2R2C SDC1 STK24 INO80C PCSK7 GABARAP PROP1 TBC1D1 ACSM2B CD47 CNOT12 PLET1 ARHGEF10L CHST15 GPT2 HAND1 OR1I1 HEATR4 XRCC2 GLOD5 ARFGAP2 CYLD TOGARAM2 SLCO1B3 RASSF3 PTH1R TEX19 TCF7L1 ATP8B2 IL10RA WHRN NECTIN4 DHRS2 PHC2 HS6ST1 RNLS ZNF746 SPIN4 SEC61A1 SLCO2A1 HPCAL1 BATF TRAPPC9 LEF1 TYRP1 USP47 ZNF107 CRIM1 ZNF165 CNNM1 BAMBI IGF1R ZNF460 SMYD2 NEU3 ROBO2 PTTG1IP ATP10B CHGA DISP3 SCIN GPC6 COX7C SRRM3 DSP DGLUCY AMN CFAP141 CCSAP CAVIN1 AASDHPPT BRF2 FRAT2 FAM50B OCLN SEPTIN9 KCNAB2 SOX5 HERC6 AP1B1 LSM2 MANBAL WNK1 JAG1 IL16 AKNA DYRK2 ACSS1 SHISA5 KLHL8 MAPK13 CELSR2 GALNT10 LCMT1 POU2F3 FBP1 ARID3B AOPEP FLI1 HOXB2 TGM2 XBP1 FTO AMOTL2 AQP7 FAM178B PIEZO2 VAV2 HOXB1 HSD17B2 KCNK3 CTAGE1 BAIAP2L2 TSHZ3 TAF1B GATA4 ESYT3 EEF2KMT CASTOR1 IL17REL TSC22D1 NFAM1 SIPA1L3 PDK4 EPDR1 SMARCE1 MARK2 RAB15 GPR26 ACTL7B BCAR3 BMP7 EXT1 ALDH4A1 DHRS7B TSPAN2 TBCD TIMCC C2CD4A ANKK1 BCL7A NCEH1 PLXNA1 ABCG2 PAMR1 CHN1 ITIH2 MRPS22 SYNGR1 FRS2 PLEKHG6 SFSWAP CHST8 SNX24 UPB1 MPEG1 LHX2 INSIG1 TRPM2 EPS15L1 SEMA7A TEF CSF3R RBM47 SLC35F6 ITGB6 MECOM CHSY3 SPA17 CCDC12 SLC6A17 ARHGEF18 OR1K1 ADGRD1 CLDN25 TIAM1 SSBP2 NAIF1 CEP104 SPEF2 SLC35E1 ZNF226 LYPD6 KLF9 ZNF443 CTSH MED24 SH3PXD2B KLHL14 SLC14A2 COMP SFXN5 KCNH1 PITRM1 NANOS1 SYBU ST3GAL1 POC1B SIK3 INSM1 IRF2BP2 TRIOBP ACO2 SMTNL2 KIF16B CRISPLD2 GPR37L1 DNAH11 CPNE2 IMPDH1 CMBL MS4A6E IGLL5 CD22 KIF26B CRB2 NRIP1 RGPD3 PPP2R5E SLC24A1 ATP2A2 SIAH1 MID1IP1 UBAP2 MYO10 CYTH2 HES1 NBPF4 DRD5 HDAC1 MRPL14 MYOD1 ACTN4 NCOA1 PLAC9 PNPLA3 CCDC198 P2RX4 MYB ZBTB48 CPXCR1 CXCL12 RFESD NOMO1 WDR72 SMYD3 METTL4 VPS13C VWA2 CCDC88C CCDC167 ABHD12 VCL MAP3K1 SLFNL1 NMT2 EVA1B GIP SPARC CHAC1 DMPK AMOTL1 JADE2 THSD7B ARFGEF1 SIN3B RAPGEF1 EMP2 SLC13A5 SLC28A1 KPRP JAK1 CANT1 CENPX PFKFB3 CTDSPL ZNF23 NFX1 UQCRFS1 SHISAL1 MOB1A ZNF217 THBS2 C19orf33 OSBPL9 RAI1 SLC25A1 LY9 KCTD1 FLT4 SOX9 NUMA1 VTCN1 SHROOM1 MLN DNM1L CD55 NFKB2 ARID1B CARD10 JUP HHAT SPAG4 SYPL1 GNA11 OCM ASH2L ADGRL3 SLC24A3 GNG7 FOXC1 C16orf86 B3GALT5 FLVCR2 GPAT4 QSOX1 RNF113B GADD45A UBQLN4 KRT8 IL24 TNS1 WNT4 SNAPC3 MRPS18A C1QL2 ITGAM EPHX1 KLK12 RPS3 SLC6A6 C11orf91 SPRING1 EZR PADI4 AHR TNIP1 LRRC75B DEPTOR ACAP3 SEMA3G PABIR2 PLAAT2 NOD2 ITIH5 FOSB CHERP TNFSF15 IL9R RAB3A INSR PCP4 FSIP2 ITSN1 AHDC1 DAAM1 FYCO1 GPRIN2 PRDM1 PCDH1 MYL6 NUAK1 PSD4 KRT86 OLR1 FOXL2NB LYRM9 RAP1GAP ANXA9 ZC3H4 COLEC12 CXorf38 C8orf34 ENPP2 SEZ6 DPP9 ITPKB IPPK SLF2 ZNF536 PDP1 ARID1A SMAD6 RHO GNL2 CAMK2A MAD1L1 PDIA4 EFHD2 RAC1 ARFGEF2 EFNA5 ADRB3 IGLL1 LAMC2 SERBP1 SCMH1 PLA2G4E JAKMIP1 TMEM17 TFAP2C TMEM45B CA6 FLNB RBM5 BSND SLC7A14 GPR87 TACR1 CACNG2 ANKRD6 IDH2 NAP1L4 NTRK2 PPFIA4 SIGLEC15 ABHD11 DOP1B DCAKD GRAMD4 SIDT2 ADAMTS15 KIAA0232 TMEM121B PADI2 DCBLD1 SREBF1 THBS1 INSYN1 DBNDD1 TRPC3 OTOP1 CDYL2 SULT1A2 TXNDC11 CARM1 DEFB1 FAH ADRB1 ICE1 ABCA4 ARHGEF37 CDRT15L2 MYOG BCL2 PMVK SCHIP1 SH3BP5L KCTD15 GUSB OSCAR ENSA GTPBP3 CAPN9 PLAAT3 JDP2 NNMT OR10H5 PAPPA ARPC1B NMNAT1 H3-5 NEK10 RASGRF1 ZMYND8 TRIM55 C16orf95 MOB2 PTPN3 ATCAY MAG LHPP RAB31 BCOR KCNS3 ATP13A3 TSPYL5 MPPED2 DTX1 GSG1L TAFA5 ODF1 MLLT1 MAPKAP1 PKHD1 MED13L SPINT2 LAMP2 VOPP1 RGS18 ARHGEF38 COL6A3 ATP7B KIF4B PKIB BHLHA9 SPTSSA DNMT3A FAM193A RORA MYPOP SEMA3C EVPL NXPE2 SPATA13 CFAP20DC PITX1 HILPDA IRX3 HASPIN SOX1 ALDOA PKP4 ELF3 FZD1 PSME4 ZFHX3 PIK3R1 ACTL9 JARID2 MYO16 ACOT1 KIAA2013 GAN B3GNT6 LAPTM5 USP35 AHCY TMEM120B LAMB1 FGD5 EPAS1 ZNF185 KIAA0040 CTAG2 CFAP95 IFT122 MAGI1 CEP295 PLPP7 ACSBG2 FBXO32 HMGXB4 STEAP3 RPS6KA5 CLMN ELN ABCC3 SLC2A10 LIX1 FOXN1 SLC45A3 SBK1 PIK3R2 NINL CD83 OTOR POP1 SCTR LRRC8E ACSF3 IQGAP2 SLC22A5 PALLD PLEKHA7 JUNB WDR75 ZC3H7A MSI2 STC2 SEPTIN2 TVP23C-CDRT4 FAM90A1 PEDS1 LASP1 GALNT7 PDHB MSI1 ZDHHC11 PGS1 CARD11 EPS15 BFSP2 CNOT6 TMC3 SLC36A3 ETV7 MGAT3 TRPC7 RCC2 FDFT1 COX7A2L KLHL25 PDLIM4 CITED1 IGFBP3 ANKRD2 ADAM33 EYA4 SV2B KCNJ11 CYB561 SLC40A1 SERPINH1 NOTCH2 C14orf132 KCNMA1 RILPL2 LONRF2 SI CDH26 RARA PLXND1 COPS8 KDM8 NLRP6 HS1BP3 TMEM11 C6orf118 TCAF1 SLC3A2 DGCR6 ST18 THRAP3 TUBA8 FAM13C FRMPD2 MEF2A ADGRG5 PURG ZNF644 PSG9 MCHR1 EEF2K CLEC2L CAVIN3 GLI3 SPC25 TAB1 LINGO1 LETM2 HOXC13 TJAP1 ZFAND3 PTPRS FAM204A NPIPB4 KLHL30 SPACA7 CMIP SCAMP1 ZBTB38 MTUS2 C1orf216 TMEM174 SH2D2A PTGES ZNF275 GNA12 TAF3 DBN1 RREB1 CAMK1G SLC1A3 AMBP SMIM30 PBX1 MSX2 MN1 CAMTA1 RAMP3 NCMAP ZNG1A PPP1R3C ZNF283 PPIL4 PRKCQ KCNV1 RASGRP1 BUB1B FAM133B LMF1 GNAT1 MICAL3 PLXNB1 ZBTB7C ZNF823 WNK2 JPH3 TOMM40 IRX4 DIO3 GPR78 KLF4 ATP2A3 KLF13 MBP MEGF10 XYLT2 ABCD4 FGD3 SMAD3 YTHDF1 NECTIN1 NFASC GDF15 MYOF SNAP29 CCR3 TPD52L1 HID1 LILRB5 BOD1 LRRC4B SLC30A1 NCF2 ZNF350 SULF2 HHIPL1 ABAT CNTN6 PLXNA4 ACSM2A H3-4 WDR11 NR2C1 GRAMD1A ST8SIA6 GBA2 CCNP LIMK1 TNP1 FGFBP2 WWC3 ST3GAL2 H1-0 DLC1 DUSP5 C1GALT1C1 FOXK1 SLIT3 ESM1 HYDIN TNS3 MB ADGRE5 CDR2L HK1 PDE4C RETREG1 HELT TIPIN MPO ADAMTSL5 HAPSTR1 ATG101 CSF1 DAB2IP KCNIP2 GLRX5 NPC1 TECTB GBA3 TNFSF8 COL4A6 COL2A1 XAGE3 SH2B3 ATP4A SPRY4 WAS CACNA1H TLE3 PTRH2 LRRC31 NKX6-2 GAP43 LRG1 FUNDC1 SVIL MT4 KRR1 NELFCD RFNG FOXA2 VWC2L CYBC1 FOXD2 WEE1 FSTL4 WASF3 MACF1 ZNF710 ADAM8 GAPDH PTMA GGA1 ASB13 CYTH4 BCL6 SERHL2 AHSG DACT2 ARHGEF28 RAPGEF3 RCAN1 TKT IGSF21 CPEB4 CBX7 AGAP1 CUX1 KLHDC4 SLC4A1 SOX3 ACSF2 RBX1 TXN2 LRRC56 DERL1 KLF16 SORCS2 MED9 SIX3 TAF2 ANKRD46 ANAPC16 TTLL5 SSUH2 TSPAN14 GAA PLCL2 MTURN TIMP3 UQCR10 SHOC2 SLC4A8 PPM1L CLIC3 HDGF WWC1 CHRDL2 NFATC1 PLEKHF2 CFAP74 CRYBB2 SHQ1 CHD9 TSLIG1 ZNF385A SMAD7 UBL4B GLUL IL4R ADRA2C CCDC17 GUCA2B SCGB1A1 HSF2BP BCR CDK18 SCGB3A1 ZBTB18 CMTM7 SYT7 MRAS XCL1 SORL1 PRSS36 ACO1 GPR153 ZNF552 SDK1 ANKRD40CL LGI1 PPIF ZNF648 FILIP1L SC5D SKIL SPRY2 WNT16 PEX10 FAM110B TRIM71 METAP1D CFDP1 SUN1 SRPRB GALNT5 HCK SUOX RAB18 GRTP1 KRT79 FST AMFR PPP1R1A SLC45A4 CYYR1 TMEM92 SPSB1 PCSK6 USP12 KIAA1217 ELF5 CAPN2 CEACAM16 CLXN C1QTNF6 PGAP3 S1PR3 PDE6B FABP6 AMN1 FNDC3B RIPK4 NEURL1B UBE2I SEMA4D FOXO3 A4GALT LRTM1 GSG1 EGR3 ACTL8 SLC38A1 THNSL2 MRPS33 PPP1R15A STKLD1 TBCEL IRF4 EIF4EBP1 MTFP1 RBCK1 PCSK9 LGALS2 VASH1 CGREF1 NTN1 MADD SLC47A1 RAB8A NPAS2 ABLIM1 PTDSS1 BFSP1 PRKCZ EIF4E ALPI DLGAP2 UBXN2B C4orf51 TBX1 TLR5 KRT85 CLPSL2 MTOR HSPB8 IER5 CITED4 EVL TRIM16 GJB3 PARP12 LUC7L EPHB3 MYO9B MTMR12 CYB5D2 PDLIM3 TMPRSS2 NR2F6 PUM3 SLC19A1 ICOSLG SLITRK4 ADRA2A MTCL2 MANEAL SLC12A8 PPFIBP2 PTPN1 TBL1XR1 SFMBT1 NR4A3 HTR1D DMBX1 MAP1B CAP2 CD34 CAPZB PTPRE POLDIP2 WT1 RAB3IP KAZN TWF2 RBM19 SREBF2 TMEM38B USP17L24 HEBP2 TTC7A CEP19 APP DOT1L PDE8B MTDH SFMBT2 CSMD1 TESC TJP3 OCA2 SAMD5 COL5A1 ABCA13 CHAF1B BICRA GJA4 NCBP3 MACC1 SPAG17 TEDDM1 LSP1 KLF10 MPP3 LRRC71 NBPF6 SHFL CCDC90B RRP12 HLCS RAB11FIP4 MUC13 TEAD3 DHFR2 ETV5 ZNF444 PPIL2 CLDN11 FOXE3 RGS9 ATP6V1C2 BACE1 CTSZ ZNF281 CLINT1 FHL2 IQSEC2 KRT73 PKNOX2 NTM TCERG1L RAB11FIP3 ITGA7 BABAM1 CPNE5 BCAT2 ULK3 GREB1L RGS10 GCNT4 FAM9C MYL10 GATA6 EPHA10 PARD6B C4orf33 PAX1 ZSWIM6 F11R QDPR ZFP36L1 PXDN TRA2B PEX14 GNB1 DICER1 TBC1D8 CA12 SCG5 SRGN TMEM130 IQSEC3 YBX2 GASK1A CLDN14 TRIM42 CSNK1G2 SOWAHC GCLC SMOX FLOT1 RHBDF2 CD180 RAB20 DGKZ TANC1 FYTTD1 TCF21 UBASH3B B3GNT3 VEGFA ZNF827 PAK2 CTSB NEB SLC45A1 ANKFN1 ADAP2 KCNB1 SHANK1 SAT1 MPRIP FGF1 UBE3A PANX1 XTBD1 TEX14 DUSP26 LIMK2 PSD2 THRSP HTT AZIN2 ATP8B1 NAXD RXRA GLS MKNK2 AUTS2 KCNG4 LAPTM4B CCN1 SARDH NT5DC3 OSTF1 PCGF5 ASCC2 PRKAG2 PLEKHH1 OAT BDKRB2 OXA1L CUEDC1 TNNT2 ADARB1 TMIE GAS6 UBE2E2 ARF1 CACNA1D RMDN2 CIB4 SUN2 BRSK2 RFX3 TFCP2L1 PPP4R1 SNX29 CCND1 PSMD1 WBP1L OPCML LURAP1L MED15 TTC39A KCNA3 MAP6D1 STMND1 KLF6 FLT1 TRAF6 MYO18B EDF1 UBE2J1 FAM110A WDCP ZNG1B TBC1D14 MPC1 ADAMTSL4 MB21D2 DNAH8 GPR160 MLYCD LHX6 ALPP EYA2 RHCG USP31 PDXDC1 MAL ARAP3 PKP1 GAMT RABEP1 DPP7 ITGA6 EPB41L1 SULT2B1 RGCC RHOBTB1 SHC2 ZBTB46 AVPR1A NPEPPS MAX FAM120A EHF MREG ATP1A1 ULK4 ST6GAL1 GAL3ST1 GATA3 ACOX2 B4GALT1 MACROH2A2 NKAIN1 B3GALNT1 THSD4 RBBP8 WWOX INS BCAS4 AGAP6 FMN1 CWH43 EHD2 MPHOSPH8 ASAP3 SKA1 GRHPR UNC93A RRAGC GAB2 NEIL2 MED28 ATP8A2 MAP7D1 CHD3 PIN1 ZFAT ZNF469 DENND2A BSG ALX4 KAZALD1 SDHB TTLL12 AGAP5 FAAH EDAR DLX2 FABP3 TRPS1 RASA3 MDGA1 CALCOCO1 GRIK3 VWDE ELAPOR1 NPY4R ANO1 DDR1 SCAP ZNF234 SEC14L6 ERG CCDC33 MYLK BDH1 LGR6 CLEC11A KCNK6 RLF SCOC RPS29 CELF5 ELOVL3 KDM4B FAM184B ETS2 PTEN JHY TRMT9B CYRIA LRATD2 TMEM250 KEAP1 B4GALNT3 NCAM2 CPT1A NTNG2 SLC41A3 GATD3 SYNE2 THSD7A DHX35 ZNF253 CBLN1 PRDX1 INHBB LRRN4 ZNF77 ARHGAP27 EVA1C INHBA GPAT3 LHFPL7 NFE2L2 TOB1 KCNQ1 FOSL2 SNTB1 EPN2 BAG3 RAP2C PGR SMOC1 NKX2-2 SCARB1 SUGP2 ZBTB43 CEMIP2 CELSR1 IL17RC CST7 FITM2 GNPNAT1 CD27 CCNY KCTD3 CBX4 NENF PGBD5 KCNU1 AGXT NMRK2 MYC PREX1 FOXO4 F2RL3 SCNN1B DRD4 PLEKHF1 IGFBP4 SMIM12 KSR1 DEGS1 OR4F21 LBR IFITM10 S1PR5 BMF ZNHIT6 MRPS31 GPC1 VDAC1 INSC LSM3 GUCD1 CREB3L2 FAM181B ABR SMIM32 CTBP2 KRT24 ALKBH7 GLA ASCL1 COX4I2 CDKN3 UBE3C LYPD1 DIRAS1 PIK3C2B PDGFB GADD45GIP1 CXCL14 GLI2 PUM2 TMEM25 CACNA2D4 LMO1 C1orf122 SPATA12 UACA ZNF513 NEK2 NCKAP5L SUPT7L EEIG1 ARID3A CSRP1 FGF18 C1QA RND3 NFIC CABP5 MTHFR LAMB2 ATP13A2 MUC5B KLF11 LLGL2 SCUBE3 PRMT8 PALM MIGA2 MYO18A GSDME TRIP13 SRGAP3 SERPINA6 P2RY2 S100A9 GUCA2A BCL3 ZSCAN1 ATP1B1 ALPL CLEC16A RAB3GAP2 USP6NL IPMK PWWP3A DMRT2 GMPPA CLIC6 CLN8 RANBP2 LARGE1 RYBP BAIAP2L1 MBOAT1 ATRN LYRM1 PEMT TUBA3E BARX2 CNTN1 KCNF1 SIK1 PPTC7 MPPED1 CNTROB ESR1 SERPINF1 CAPN12 LETM1 RAI2 HIVEP3 TMEM52 LIMS1 ZNF675 NPAS1 FRMD4A MSANTD1 ABCF2 FBXO38 PIM3 MRTFB ACOT4 ZBTB40 TEX44 AP3D1 ALS2CL KRTAP5-11 PISD MDM4 INPP5A KLHL22 ARHGEF10 PSRC1 PCBP2 CADM1 FAT1 PRDX4 PDCD2 TTC34 TUBGCP3 LMBR1 KITLG RETREG3 GNA14 PFDN6 UBE2K SERPINA1 MYLK4 AR LRRC74B E2F2 ATP8B3 IRF3 SLC25A42 LRRC47 ITGB5 PLA2G4A SPNS2 PGF SNED1 MS4A15 SIAH2 LPAR1 KCNH8 TLK2 ZNF703 GRHL2 KDM2A CDRT15 PAPSS2 CCR7 PTGS1 PAQR9 SPOCD1 FCN1 GPAM TMEM63C TSHZ2 SPAG9 MEF2D ZNF395 ADCY9 PRDM2 CSNK2A3 OSBPL3 PPFIA1 ZDHHC18 SMOC2 CPVL FOXK2 PKDCC SOCS1 TNS4 CARS1 PDIA6 MED18 SH2D4B PTGDS PRKAB1 MAST4 LHFPL6 PEBP1 UQCRH HERC5 EIPR1 SLC37A3 QTGAL NOCT ISYNA1 TOP2B PIP4K2A CYRIB SLC8B1 IWS1 RSAD1 AP3S1 RPTOR FUT6 CCDC40 ACTN1 AGRN ADCY4 TSKU CERS3 GCK KIF13B MTUS1 GCOM1 PGM2L1 CPAMD8 RNF152 NHSL1 TSC22D2 EPHA6 TSPAN32 LIPH KCNA7 TMEM268 PXDC1 PRELID2 COBL OR1F1 MKI67 MAGEF1 HMOX1 GAS7 RPS6KC1 PKNOX1 KRT37 UNC119 TMEM267 PGAP2 TRABD2B HSBP1 TPST2 C1orf21 ZPLD1 THOC5 PTPRN2 LTBP1 TXNRD1 PLK2 ENTPD6 CHRNA3 ZBTB21 DNAJB6 CPQ KRT2 FAM124B TIPARP SIGMAR1 ANKFY1 MLPH CLSTN1 SPATA18 CACNA1I ZDHHC7 SEC14L2 WDR35 KCNC4 ALDH1L1 COL23A1 NUP210 RHOF DNAJB12 EHD4 RCSD1 RGPD6 DDX18 ANGPTL2 RNF222
